Paper: PMC6724438
Source: Rummagene, which extracts columns of genes from supplementary tables. Genes are given as human symbols even where the study used another organism, and not in the table's order.

Column: JO2019-8970645.nxml--Gene_symbol
Caption: this protein corresponding to ALDH, as confirmed by mass spectrometry analysis (Figure 2(b) and **Table 2**  Mass spectrometric identification of aldehyde dehydrogenase as 55 kDa target of the anti-RTNKEASI serum55 kDa band from A549 cell lysate excised from 1D gelALDH1A1ALDH3A1UGDHGSRPDIA3ALDH255 kDa band from A549 supernatant excised from 1D gelG6PD55 kDa band from A549 immunoprecipitation excised from 1D gel55 kDa spot 1 from A549 lysate excised from 2D gelCCT2ALDH1B155 kDa spot 2 from A549 lysate excised from 2D gel
Genes (9): ALDH3A1 CCT2 G6PD ALDH2 ALDH1A1 UGDH ALDH1B1 GSR PDIA3
